Source: Rummagene, which extracts columns of genes from supplementary tables. Genes are given as human symbols even where the study used another organism, and not in the table's order.

Genes (43): ACADSB, ANXA2, ANXA4, AOX1, AQP3, ARG2, ARID5B, BCL6, C4BPA, CD55, CEBPD, CFD, CLDN4, COMP, CP, CRABP2, DKK1, EDN3, EDNRB, EFNA1, ENPEP, G0S2, GADD45A, GBP2, GNLY, GPX3, HABP2, ID4, IDO1, IGFBP1, IL15, MAOA, MAP3K5, MT1H, NDRG1, NNMT, OLFM1, PAEP, PRUNE2, S100P, SFRP4, SLC1A1, SPP1
Column: 41598_2017_10098_MOESM2_ESM.xls-Position_AGO_evidence_2904_tsv-Gene_Name; 41598_2017_10098_MOESM2_ESM.xls-Position_AGO_evidence_2904_tsv-ENSG_ID
Caption: using three different in silico target prediction algorithms. DIANA microT-CDS predicted 1,355 microRNAs with 1**2**  Supplementarty Table 2

Paper: PMC5577343
